Paper: PMC10257422
Source: Rummagene, which extracts columns of genes from supplementary tables. Genes are given as human symbols even where the study used another organism, and not in the table's order.

Column: MOL2-17-981.pdf-4-TP53
Genes (10): CDKN2A, CTBP2, FBXW7, HES1, NOTCH2, PSEN1, RBPJL, RBX1, SMAD2, TGFBR1

Column: MOL2-17-981.pdf-5-CTBP2
Genes (19): AXIN2, DEPDC5, DKK3, FAT1, FBXW7, HES1, HMCN1, LATS1, MOB1A, NF2, NOTCH2, NPRL2, PIK3CA, PIK3R1, PSEN1, RBPJL, RBX1, TSC2, YAP1

Column: MOL2-17-981-s001.pdf-0-Sample
Caption: single nucleotide polymorphisms (SNPs), with missense mutations the most common type of SNP (Fig. **S1**)  Table S1. Somatic mutations from metastatic LNs in WNT pathway. Fig. S1. Summary of somatic mutations in primary tumors. Fig. S2. Copy number analysis of primary tumor. Fig. S3. Oncoplots showing somatic mutations from all sample. Fig. S4. Phylogenetic tree from a typical metastasis model  Click here for additional data file
Genes (8): APC, CHD8, DVL1, DVL3, SFRP5, SOST, TLE2, TLE4

Column: MOL2-17-981-s001.pdf-4-Unnamed_8
Genes (5): ICMT, JAK2, RASA1, RBX1, SHC2
